Paper: PMC11651096
Source: Rummagene, which extracts columns of genes from supplementary tables. Genes are given as human symbols even where the study used another organism, and not in the table's order.

Column: msystems.01395-24-s0001.docx-21-Adrenocortical_Carcinoma_1
Genes (19): CCNB1IP1, CENPA, COPS7B, DMKN, ENTPD8, FARP1, FSCN1, GATAD2B, GPR137C, HAUS8, HDAC4, INTS7, KPNB1, OTX1, PRCC, RMI2, SACK1H, SGPP2, SLC29A4

Column: msystems.01395-24-s0001.docx-22-Bladder_Urothelial_Carcinoma_1
Genes (20): BHMT, BICDL2, CHST15, CORO1C, CYB5A, ENGASE, FAAH, HS3ST3B1, MAP7D1, MCF2L, MTHFD1L, OSBPL6, OVGP1, PDCD1LG2, PPFIBP2, S100A5, SPHK1, TOX3, VSIG2, ZBTB7C

Column: msystems.01395-24-s0001.docx-23-Breast_Invasive_Carcinoma_1
Genes (20): ATP6V1A, BGLAP, BPNT2, CROCC, FBXL15, FYTTD1, GPR35, INAFM1, MBD3, PDLIM2, PPP1R12C, SSBP4, TMEM240, TNFRSF14, TNFRSF4, TNFSF12, WDR13, XPOT, YJU2, ZNF358

Column: msystems.01395-24-s0001.docx-24-Cervical_Squamous_Cell_Carcinoma_and_Endocervical_Adenocarcinoma_1
Genes (20): AKAP11, ANOS1, DAPK3, HES7, KRT10, MRPS12, OAZ3, PXK, RNF20, RPL13A, RSPH4A, SETDB2, SNRPG, SURF2, SYNPO, TGFBR1, UBE4A, UQCRH, ZFPM1, ZNF518A

Column: msystems.01395-24-s0001.docx-25-Colon_Adenocarcinoma_1
Genes (20): ADD3, ADGRB1, ANKS3, DTWD2, ENDOV, FAR2, GLCE, HDAC10, KLC1, LZIC, MAD2L1, NISCH, RARS1, SLC25A24, TFB2M, TM9SF3, TMEM91, TPMT, VPS26C, ZMPSTE24

Column: msystems.01395-24-s0001.docx-26-Head_and_Neck_Squamous_Cell_Carcinoma_1
Genes (20): ACAA1, ACTN1, ANXA9, ATG9B, ATXN7L2, CHDH, CLIC3, CREG2, GDPD3, ITGA5, LLGL2, MAGIX, MRPS25, P4HA2, PLAU, PLCXD1, PRSS36, ROS1, SPACA4, SPOCK1

Column: msystems.01395-24-s0001.docx-27-Kidney_Chromophobe_1
Genes (20): BPTF, CAND1, CEP128, CHM, DDX46, DEK, DMXL1, EIF2S3, FERRY3, HEATR1, HSPA8, KIAA1143, NEMF, PHC3, POLR2B, SMAD5, STAG1, TBK1, TOGARAM1, YIPF5

Column: msystems.01395-24-s0001.docx-28-Kidney_Renal_Clear_Cell_Carcinoma_1
Genes (20): AQR, CDC14B, DTX2, FNBP1L, FRMD3, GPRASP3, KIDINS220, KIF1B, MEGF9, MMUT, MYO9A, NR3C2, PCCA, PINK1, PRKAA2, SUCLA2, TAF10, TMEM245, TSPYL1, WDR72

Column: msystems.01395-24-s0001.docx-29-Kidney_Renal_Papillary_Cell_Carcinoma_1
Genes (20): ASAP1, ATPAF2, C3orf70, CCDC106, CUL4B, ECI1, GLYAT, ITGA5, LAMP3, LIMS1, LRRC8C, OCIAD2, PARP1, PLS3, RAB27A, RASD2, SLC7A2, TEX264, TPM4, TSPAN5

Column: msystems.01395-24-s0001.docx-30-Brain_Lower_Grade_Glioma_1
Genes (20): ADAM12, ARL3, CD58, CDK2, DCTD, E2F7, FAM114A1, FKBP9, GGH, GHITM, IGFBP2, LAMC1, LATS2, MEOX2, MRC2, PCBP3, PHETA2, PHYHIPL, THRA, TMT1B

Column: msystems.01395-24-s0001.docx-31-Liver_Hepatocellular_Carcinoma_1
Genes (20): ADGRL2, ATP8A2, CCZ1, CES5A, CRMP1, EIF5, GTF2H3, MAN2C1, MED19, NANOS3, NDUFA1, PRH2, RACK1, RPS14, RPS16, RPS21, SRP72, TIMM10, VGF, ZNF581

Column: msystems.01395-24-s0001.docx-32-Lung_Adenocarcinoma_1
Genes (18): AGO4, ANKRD44, ATP8A1, BTG2, CLK4, DNAH1, FCHSD2, FUCA2, PLCB2, PPFIBP2, RHOD, SEC31B, SLC26A5, SLC2A1, TP53INP1, TRMT10B, TSPOAP1, ZNF641

Column: msystems.01395-24-s0001.docx-33-Lung_Squamous_Cell_Carcinoma_1
Genes (17): ACIN1, AMY2B, BTAF1, CLPB, DDX17, MYSM1, NKTR, PRPF38B, PRRT2, PRSS53, RBM6, RNPC3, SLC28A2, TAF1C, TAS2R20, TCERG1, ZFC3H1

Column: msystems.01395-24-s0001.docx-34-Pancreatic_Adenocarcinoma_1
Genes (19): ANK2, CERKL, CORO2B, DIPK2B, GIMAP1, GIMAP4, GNG2, GNG7, GPR162, ISCA1, NOVA1, OAZ2, PALD1, RAB25, SACK1H, SESN1, TSPAN7, ZDHHC15, ZNF667

Column: msystems.01395-24-s0001.docx-35-Rectum_Adenocarcinoma_1
Genes (20): AP1S1, CCDC186, CHTF8, CMTM7, CRIM1, DPM3, DUS2, JMJD1C, MARK1, RNF38, SNAPC5, SOCS5, STAM2, SYCP2, THAP6, TMEM106B, TRAPPC5, XPNPEP3, ZNF296, ZNF580

Column: msystems.01395-24-s0001.docx-36-Sarcoma_1
Genes (20): B3GALNT1, C16orf54, CYSTM1, DNA2, EPHB4, FBXW8, G2E3, HMGCR, MPHOSPH9, NCKAP1L, NMRK1, PPIL4, PSTPIP1, SNX20, SYNGR2, TCF3, TMEM176B, TMEM273, VAMP5, ZBED4

Column: msystems.01395-24-s0001.docx-37-Skin_Cutaneous_Melanoma_1
Genes (20): AHCYL1, BOLA2B, CCS, CLASRP, COL8A2, CSDE1, CYP51A1, DOHH, GOLGA1, LMNTD2, METTL8, NDUFAF8, NNT, OGFR, ROMO1, SELENOP, SRP72, TANC1, TMEM160, TPGS1

Column: msystems.01395-24-s0001.docx-38-Thymoma_1
Genes (20): BUD13, C22orf15, COQ2, ETV7, FAHD2A, FBXO6, GABPB1, GSTK1, H1-10, MAPRE3, MYH14, PPIP5K1, RAB13, ST7, STAG3, TBC1D1, TFDP2, TRIM69, TSHR, YPEL1

Column: msystems.01395-24-s0001.docx-39-Uterine_Corpus_Endometrial_Carcinoma_1
Genes (20): ANKFN1, CDKN2A, CEACAM1, CREB3L1, DLL3, ELAPOR1, IGF2BP1, IL20RA, KCNK9, MYT1, NANS, NPDC1, RFC4, SLC5A1, SPDEF, TFF3, TPX2, TUBB4A, UCHL1, VMAC

Column: msystems.01395-24-s0001.docx-40-Uveal_Melanoma_1
Genes (20): ACKR2, ADAM11, AZGP1, COL9A3, COQ6, DUSP14, EIF4E2, FBXO17, HTR2B, HTRA3, MGST2, NRROS, P2RX6, PPP1R14C, SAP30, SGSM2, SLC25A38, SOCS2, VAX1, VOPP1
